Gene lists read by software from the paper's tables and supplementary files (Rummagene). Names were converted to human gene symbols, whatever the organism studied; row order is not kept.

Genes (14): ACTG1 CSH2 ECH1 ERP29 FABP4 FABP5 HBG1 HSPA5 KRT8 MESD MYDGF PDIA3 PRDX2 PRDX4
Column: 12014_2021_Article_9324.nxml--Protein_name
Caption: As shown in Table **2**  Comparison of the mean percentage intensity of the differentially expressed spots between first trimester (First) and third trimester (Third) human placentas and their main biological processGRP78TRFEALBUPDIA3K2C1ENOAACTGECH1PRDX4ERP29ECHMCSH2PRDX2MYDGFFABP5HBG1FABP4K2C8MESDK1C9

Paper: PMC8351416
